Paper: PMC9623420
Gene lists read by software from the paper's tables and supplementary files (Rummagene). Names were converted to human gene symbols, whatever the organism studied; row order is not kept.

Column: DataSheet_1.docx-0-Gene_Symbol
Caption: family member 27A (RAB27A), and cathepsin E (CTSE) were strongly correlated with LINC00261 ( **Supplementary Figure 1**)  Click here for additional data file
Genes (109): ABCA2 ADIPOQ AGRN B3GALT4 B3GNT2 B3GNT3 B3GNT4 B3GNT6 B3GNT7 B4GALNT1 B4GALT4 B4GALT5 B4GALT6 B4GAT1 C1GALT1 C1GALT1C1 C20orf173 CD22 CD33 CHST1 CHST2 CHST5 CHST6 CLIP3 CLN6 CMAS CTSA EPDR1 FCN1 GALNT1 GALNT10 GALNT11 GALNT12 GALNT13 GALNT14 GALNT15 GALNT16 GALNT17 GALNT18 GALNT2 GALNT3 GALNT4 GALNT5 GALNT6 GALNT7 GALNT8 GALNT9 GALNTL5 GALNTL6 GCNT1 GCNT3 GCNT4 GLB1 GM2A GNE GNS HEXA HEXB ITGB8 MAG NANP NANS NEU1 NEU2 NEU3 NEU4 NPL PSAP RTN4R SELE SELP SIGLEC10 SIGLEC11 SIGLEC12 SIGLEC14 SIGLEC16 SIGLEC5 SIGLEC6 SIGLEC7 SIGLEC8 SIGLEC9 SIGLECL1 SLC17A1 SLC17A2 SLC17A3 SLC17A4 SLC17A5 SLC35A1 SLC35D2 ST3GAL1 ST3GAL2 ST3GAL3 ST3GAL4 ST3GAL5 ST3GAL6 ST6GAL1 ST6GAL2 ST6GALNAC1 ST6GALNAC2 ST6GALNAC3 ST6GALNAC4 ST6GALNAC5 ST6GALNAC6 ST8SIA1 ST8SIA2 ST8SIA3 ST8SIA4 ST8SIA5 ST8SIA6
